Gene lists read by software from the paper's tables and supplementary files (Rummagene). Names were converted to human gene symbols, whatever the organism studied; row order is not kept.

Genes (5): ACTA2, CDH5, FTL, TIE1, VEGFA
Column: jcm-13-05148.nxml-Table_1-Gene; jcm-13-05148.nxml-Table_3-Genes

Paper: PMC11396371
